Paper: PMC12719881
Source: Rummagene, which extracts columns of genes from supplementary tables. Genes are given as human symbols even where the study used another organism, and not in the table's order.

Column: Beilstein_J_Org_Chem-21-2694-s001.pdf-0-N1
Genes (8): C5, C4A, C2, POLR3H, PLAC8, C12orf57, C9, C3

Column: Beilstein_J_Org_Chem-21-2694-s001.pdf-1-S1
Genes (8): C4A, SUPT20H, C5, C3, C2, C12orf57, PLAC8, C9

Column: Beilstein_J_Org_Chem-21-2694-s001.pdf-1-C15
Genes (11): C2, C12orf57, PLAC8, C3, F2, C6, C9, PSMD1, C5, C7, F3
